Paper: PMC6085978
Gene lists read by software from the paper's tables and supplementary files (Rummagene). Names were converted to human gene symbols, whatever the organism studied; row order is not kept.

Column: medscimonit-24-5346.nxml--Gene
Caption: 60°C for 1 min. All primers were compared with BLAST, which were presented in **Table 1**  List of qPCR primersCOL6A3MMP2MMP9TIMP-1E-cadherinVimentinGAPDH
Genes (5): MMP9, COL6A3, MMP2, TIMP1, GAPDH
